Paper: PMC12341605
Source: Rummagene, which extracts columns of genes from supplementary tables. Genes are given as human symbols even where the study used another organism, and not in the table's order.

Column: mmc1.pdf-1-PROTEIN; mmc4.pdf-23-PROTEIN
Genes (7): CD8A, LAG3, IL10, CD4, FOXP3, CD69, IL17A

Column: mmc1.pdf-3-GENE; mmc4.pdf-25-GENE
Genes (22): TIMP1, ACTA2, PDCD1, CASP8, CD274, TGFB1, CCL3, LAG3, CCL20, COL1A1, RIPK3, MMP2, CCL5, CLEC4G, ACTB, CXCL11, CXCL9, CASP3, CXCL10, MLKL, CCL2, RIPK1
